Paper: PMC12380514
Source: Rummagene, which extracts columns of genes from supplementary tables. Genes are given as human symbols even where the study used another organism, and not in the table's order.

Column: 3009253.f3.xlsx-Immune-related_genes-Supplementary_Table_1_The_immunologically_relevant_genes_IRGs_Immunology_Database_and_Analysis_Portal
Genes (1114): ABCC4, ACKR1, ACKR2, ACKR3, ACKR4, ACO1, ACTA1, ACTG1, ACVR1B, ACVR1C, ACVR2A, ACVR2B, ACVRL1, ADA2, ADAR, ADCYAP1R1, ADIPOQ, ADIPOR1, ADIPOR2, ADM, ADM2, ADRB1, ADRB2, AEN, AGER, AGRP, AGT, AGTR1, AGTR2, AHNAK, AIMP1, AKT1, AKT2, AKT3, ALB, AMBN, AMELX, AMH, AMHR2, ANGPT1, ANGPT4, ANGPTL1, ANGPTL2, ANGPTL3, ANGPTL4, ANGPTL5, ANGPTL6, ANGPTL7, ANXA6, APLN, APLNR, APOBEC3A, APOBEC3C, APOBEC3F, APOBEC3H, APOH, APOM, AQP9, AR, AREG, ARG2, ARRB1, ARTN, AVP, AVPR1A, AVPR1B, AVPR2, AZGP1, AZU1, B2M, BACH2, BCL10, BCL3, BDNF, BECN1, BIRC5, BLNK, BMP1, BMP10, BMP15, BMP2, BMP3, BMP4, BMP5, BMP6, BMP7, BMP8A, BMP8B, BMPR1A, BMPR1B, BMPR2, BPHL, BPIFA2, BRD8, BST2, BTC, BTK, C3, C3AR1, C5, C5AR1, C5AR2, CACYBP, CALCA, CALCB, CALCR, CALCRL, CALR, CAMP, CANX, CARD11, CAT, CBL, CBLB, CBLC, CCK, CCL1, CCL11, CCL13, CCL14, CCL15, CCL16, CCL17, CCL18, CCL19, CCL2, CCL20, CCL21, CCL22, CCL23, CCL24, CCL25, CCL26, CCL27, CCL28, CCL3, CCL3L1, CCL3L3, CCL4, CCL4L1, CCL4L2, CCL5, CCL7, CCL8, CCN1, CCN2, CCN3, CCR1, CCR10, CCR3, CCR4, CCR5, CCR6, CCR7, CCR8, CCR9, CCRL2, CD14, CD1A, CD1B, CD1C, CD1D, CD1E, CD247, CD28, CD320, CD4, CD40, CD40LG, CD70, CD74, CD79A, CD79B, CD81, CD86, CD8A, CD8B, CDH1, CDK4, CDNF, CER1, CGA, CGB1, CGB2, CGB3, CGB5, CGB7, CGB8, CHGA, CHGB, CHIT1, CHP1, CHP2, CHUK, CKLF, CLCF1, CLDN4, CLEC11A, CMA1, CMKLR1, CMTM1, CMTM2, CMTM3, CMTM4, CMTM5, CMTM6, CMTM7, CMTM8, CNTF, CNTFR, CORT, CREB1, CRH, CRHR1, CRHR2, CRIM1, CRIPTO, CRIPTO3, CRLF1, CRLF2, CRLF3, CRP, CSF1, CSF1R, CSF2, CSF2RA, CSF2RB, CSF3, CSF3R, CSH1, CSH2, CSHL1, CSK, CSPG5, CSRP1, CST4, CTF1, CTLA4, CTSB, CTSE, CTSG, CTSL, CTSS, CX3CL1, CX3CR1, CXCL1, CXCL10, CXCL11, CXCL12, CXCL13, CXCL14, CXCL16, CXCL17, CXCL2, CXCL3, CXCL5, CXCL6, CXCL8, CXCL9, CXCR1, CXCR2, CXCR3, CXCR4, CXCR5, CXCR6, CYBB, CYLD, CYSLTR1, CYSLTR2, DAXX, DCK, DDX17, DEFA1, DEFA3, DEFA5, DEFB1, DEFB103B, DEFB104A, DEFB4A, DES, DHX58, DKK1, DLL4, DMBT1, DUOX2, EBI3, ECD, EDN1, EDN2, EDN3, EDNRA, EDNRB, EED, EGF, EGFR, EIF2AK2, ELAVL1, ELN, ENDOU, ENG, EPGN, EPO, EPOR, EPPIN, EREG, ESM1, ESR1, ESR2, ESRRA, ESRRB, ESRRG, F2R, F2RL1, FAM3B, FAM3C, FAM3D, FASLG, FCER1G, FCGR3A, FCGR3B, FCGRT, FCN2, FGA, FGF1, FGF10, FGF11, FGF12, FGF13, FGF14, FGF16, FGF17, FGF18, FGF19, FGF2, FGF20, FGF21, FGF22, FGF23, FGF3, FGF4, FGF5, FGF6, FGF7, FGF8, FGF9, FGFR1, FGFR2, FGFR3, FGFR4, FGFRL1, FGR, FIGNL2, FLT1, FLT3, FLT3LG, FLT4, FOS, FPR1, FPR2, FSHB, FSHR, FURIN, FYN, GAL, GALP, GALR2, GALR3, GAST, GBP2, GCG, GCGR, GDF1, GDF10, GDF11, GDF15, GDF2, GDF3, GDF5, GDF6, GDF7, GDF9, GDNF, GFAP, GH1, GH2, GHR, GHRH, GHRHR, GHRL, GHSR, GIP, GIPR, GKN1, GLP1R, GLP2R, GMFB, GMFG, GNAI1, GNLY, GNRH1, GNRH2, GNRHR, GPER1, GPHA2, GPHB5, GPI, GPR17, GPR32, GPR33, GRB2, GREM1, GREM2, GRK2, GRN, GRP, GUCA2A, HAMP, HBEGF, HCK, HDAC1, HDGF, HDGFL3, HFE, HGF, HLA-A, HLA-B, HLA-C, HLA-DMA, HLA-DMB, HLA-DOA, HLA-DOB, HLA-DPA1, HLA-DPB1, HLA-DQA1, HLA-DQA2, HLA-DQB1, HLA-DRA, HLA-DRB1, HLA-DRB3, HLA-DRB4, HLA-DRB5, HLA-E, HLA-F, HLA-G, HMGB1, HMOX1, HNF4A, HNF4G, HRAS, HRG, HSPA1A, HSPA1B, HSPA1L, HSPA2, HSPA4, HSPA5, HSPA6, HTN3, HTR1A, HTR3A, HTR3B, HTR3C, HTR3D, HTR3E, IAPP, ICAM1, ICAM2, ICOS, IDO1, IFIH1, IFNA1, IFNA10, IFNA13, IFNA14, IFNA16, IFNA17, IFNA2, IFNA21, IFNA4, IFNA5, IFNA6, IFNA7, IFNA8, IFNAR1, IFNAR2, IFNB1, IFNE, IFNG, IFNGR1, IFNGR2, IFNK, IFNL1, IFNL2, IFNL3, IFNLR1, IFNW1, IGF1, IGF1R, IGF2, IGF2R, IGH, IGK, IGL, IKBKB, IKBKE, IKBKG, IL10, IL10RA, IL10RB, IL11, IL11RA, IL12A, IL12B, IL12RB1, IL12RB2, IL13, IL13RA1, IL13RA2, IL15, IL15RA, IL16, IL17A, IL17B, IL17C, IL17D, IL17F, IL17RA, IL17RB, IL17RC, IL17RD, IL17RE, IL18, IL18R1, IL18RAP, IL19, IL1A, IL1B, IL1R1, IL1R2, IL1RAP, IL1RN, IL2, IL20, IL20RA, IL20RB, IL21, IL21R, IL22, IL22RA1, IL22RA2, IL23A, IL23R, IL24, IL25, IL26, IL27, IL27RA, IL2RA, IL2RB, IL2RG, IL3, IL31, IL31RA, IL32, IL33, IL33R, IL34, IL36A, IL36B, IL36G, IL36R, IL36RN, IL37, IL38, IL3RA, IL4, IL4R, IL5, IL5RA, IL6, IL6R, IL6ST, IL7, IL7R, IL9, IL9R, ILK, INHA, INHBA, INHBB, INHBC, INHBE, INS, INS-IGF2, INSL3, INSL4, INSL5, INSL6, INSR, IREB2, IRF1, IRF5, IRF7, IRF9, ISG15, ISG20, ISG20L2, ITGAL, ITGAV, ITGB2, JAG1, JAG2, JAK1, JAK2, JUN, JUND, KCNH2, KDR, KIR2DL1, KIR2DL2, KIR2DL3, KIR2DL4, KIR2DL5A, KIR2DS1, KIR2DS3, KIR2DS4, KIR2DS5, KIR3DL1, KIR3DL2, KITLG, KL, KLKB1, KLRC1, KLRC2, KLRC3, KLRD1, KLRK1, KNG1, KRAS, LACRT, LALBA, LANCL1, LAT, LCK, LCP2, LECT2, LEFTY1, LEFTY2, LEP, LEPR, LGR4, LGR5, LGR6, LHB, LHCGR, LIF, LIFR, LIMS1, LMBR1, LOC102723407, LOC102724971, LRP1, LRSAM1, LTA, LTB, LTB4R, LTB4R2, LTBP1, LTBP2, LTBP3, LTBP4, LTBR, LYN, LYZ, MALT1, MANF, MAP2K1, MAP2K2, MAP3K14, MAP3K8, MAPK1, MAPK14, MAPK3, MAPK8, MAPT, MARCO, MASP1, MASP2, MC1R, MC2R, MC3R, MC4R, MCHR1, MCHR2, MDK, MET, MIA, MIF, MLN, MLNR, MMP9, MPL, MPO, MR1, MSR1, MSTN, MTNR1A, MTNR1B, MUC4, MX2, MYDGF, NAMPT, NCOR2, NCR1, NCR2, NCR3, NDP, NDRG1, NEDD4, NENF, NEO1, NFAT5, NFATC1, NFATC2, NFATC3, NFATC4, NFKB1, NFKBIA, NFKBIB, NFKBIE, NFKBIZ, NGF, NGFR, NLRX1, NMB, NMBR, NOD1, NODAL, NOS1, NOS2, NOX3, NOX5, NPFF, NPPA, NPPB, NPPC, NPR1, NPR3, NPY, NR0B1, NR0B2, NR1D1, NR1D2, NR1H2, NR1H3, NR1H4, NR1I2, NR1I3, NR2C1, NR2C2, NR2E1, NR2E3, NR2F1, NR2F2, NR2F6, NR3C1, NR3C2, NR4A1, NR4A2, NR4A3, NR5A1, NR5A2, NR6A1, NRAS, NRG1, NRG2, NRG3, NRG4, NRP1, NRP2, NRTN, NTF3, NTF4, NTS, NUDT6, OAS1, OGFR, OGN, OLR1, OPRD1, OPRK1, OPRL1, OPRM1, ORM1, OSGIN1, OSM, OSMR, OSTN, OXT, OXTR, PAK1, PCSK1, PCSK2, PDCD1, PDF, PDGFA, PDGFB, PDGFC, PDGFD, PDGFRA, PDGFRB, PDGFRL, PDIA3, PDK1, PDYN, PENK, PF4, PF4V1, PGC, PGF, PGR, PGRMC2, PIK3CA, PIK3CB, PIK3CD, PIK3CG, PIK3R1, PIK3R2, PIK3R3, PIK3R5, PLA2G2A, PLAAT4, PLAU, PLAUR, PLCG1, PLCG2, PLSCR1, PLXNA1, PLXNA2, PLXNA3, PLXNA4, PLXNB1, PLXNB2, PLXNB3, PLXNC1, PLXND1, PMCH, PML, PNOC, POMC, PPARA, PPARD, PPARG, PPBP, PPIA, PPP3CA, PPP3CB, PPP3CC, PPP3R1, PPP3R2, PPP4C, PPY, PRDX1, PRDX2, PRKCQ, PRL, PRLH, PRLHR, PRLR, PROC, PROK1, PROK2, PRTN3, PSPN, PTAFR, PTGDR, PTGDR2, PTGDS, PTGER1, PTGER2, PTGER3, PTGER4, PTGFR, PTGS2, PTH, PTH1R, PTH2, PTH2R, PTHLH, PTK2, PTK2B, PTN, PTPN11, PTPN6, PTX3, PYY, QRFP, RABEP1, RABEP2, RAC1, RAC2, RAC3, RARA, RARB, RARG, RASGRP1, REG1A, RELA, RETN, RETNLB, RLN1, RLN2, RLN3, RNASE2, RNASE3, RNASE7, RNASEL, ROBO1, ROBO2, ROBO3, RORA, RORB, RORC, RSAD2, RXFP1, RXFP2, RXFP3, RXRA, RXRB, RXRG, S100A6, S1PR1, S1PR2, SAA1, SAA2, SBDS, SCG2, SCGB3A1, SCT, SCTR, SDC1, SDC2, SDC3, SDC4, SECTM1, SEMA3A, SEMA3B, SEMA3C, SEMA3D, SEMA3E, SEMA3F, SEMA3G, SEMA4A, SEMA4B, SEMA4C, SEMA4D, SEMA4F, SEMA4G, SEMA5A, SEMA5B, SEMA6A, SEMA6B, SEMA6C, SEMA6D, SEMA7A, SEMG1, SEMG2, SEPTIN7, SERPINA3, SH3BP2, SHC1, SHC2, SHC3, SHC4, SKIC2, SLC11A1, SLC29A3, SLIT1, SLIT2, SLURP1, SOCS1, SOCS3, SOD1, SORT1, SOS1, SOS2, SP1, SPINK5, SPP1, SRC, SST, SSTR1, SSTR2, SSTR5, STAB2, STAT1, STAT3, STC1, STC2, STING1, SYK, SYTL1, TAC1, TACR1, TAFA1, TAFA2, TAFA3, TAFA4, TAFA5, TANK, TBK1, TCF7L2, TEK, TFR2, TFRC, TG, TGFA, TGFB1, TGFB2, TGFB3, TGFBR1, TGFBR2, TGFBR3, THPO, THRA, THRB, TIE1, TK2, TKFC, TLR1, TLR3, TLR7, TLR8, TMPRSS6, TNC, TNF, TNFAIP3, TNFRSF10A, TNFRSF10B, TNFRSF10C, TNFRSF10D, TNFRSF11A, TNFRSF11B, TNFRSF12A, TNFRSF13B, TNFRSF13C, TNFRSF14, TNFRSF17, TNFRSF18, TNFRSF19, TNFRSF1A, TNFRSF1B, TNFRSF21, TNFRSF25, TNFRSF4, TNFRSF6B, TNFRSF8, TNFRSF9, TNFSF10, TNFSF11, TNFSF12, TNFSF13, TNFSF13B, TNFSF14, TNFSF15, TNFSF18, TNFSF4, TNFSF8, TNFSF9, TOR2A, TPM2, TPT1, TRAF3, TRH, TRHR, TRIM22, TRIM27, TRIM5, TSHB, TSHR, TSLP, TUBB3, TXK, TXLNA, TYK2, TYMP, TYROBP, UCN, UCN2, UCN3, UNC93B1, UTS2, UTS2B, VAV1, VAV2, VAV3, VCAM1, VDR, VEGFA, VEGFB, VEGFC, VEGFD, VGF, VIM, VIP, VIPR1, VIPR2, VTN, WNT5A, XCL1, XCL2, XCR1, ZAP70, ZYX

Column: 3009253.f4.xlsx-RNA-seq_DEG-Supplementary_Table_2_The_differentially_expressed_genes_DEGs_between_neonateal_and_adult_peripheral_monocytes
Genes (1004): A2M, A4GALT, ABCA1, ABCC3, ABCD2, ABCE1, ABCG1, ABHD14B, ABHD17C, ABHD6, ACAP1, ACCS, ACKR3, ACOX2, ACSF2, ACSL3, ACSL4, ADA2, ADAM19, ADAMTS2, ADCK1, ADCY4, ADCY9, ADD2, ADGRD1, ADGRG3, ADIPOR2, ADM, AFF3, AHNAK, AHSP, AJM1, AKAP12, AKR1B1, AKTIP, ALAS2, ALDH1A1, ALDH3A2, ALKBH3, ALOX5AP, ALPK1, ALPL, AMPD3, AMPH, ANGPTL4, ANO5, ANXA3, AOPEP, APEX1, APLN, APMAP, APPL2, AQP3, AQP9, AREG, ARG1, ARHGAP18, ARHGEF10L, ARID3B, ARID5A, ARL17A, ARL17B, ARMCX1, ARRDC2, ASPH, ASTE1, ASTL, ATF7IP, ATG2A, ATP11B, ATP13A3, ATP1B1, ATXN7L1, B3GAT1, B3GNT5, BACE1, BAMBI, BATF, BBS2, BCAR3, BCAT1, BCL11A, BCL2A1, BCL7A, BCS1L, BEND7, BEX2, BHLHE40, BIN1, BIRC2, BIRC5, BMP2, BOD1L1, BOLA2, BOLA2B, BPI, BTBD19, BTG1, BZW2, C10orf105, C11orf96, C12orf75, C15orf61, C17orf107, C1QA, C1QB, C1R, C1RL, C1orf21, C1orf54, C3AR1, C5AR1, CA1, CA13, CABLES1, CAMK2D, CAMP, CARD11, CARS1, CATIP, CBR1, CCDC149, CCDC154, CCDC30, CCL3, CCL4, CCL5, CCN3, CCNJL, CD109, CD160, CD177, CD1C, CD209, CD244, CD247, CD28, CD302, CD3E, CD40LG, CD55, CD81, CD82, CD8A, CD8B, CD9, CD93, CDC42BPB, CDC42EP1, CDCA4, CDH5, CDKN1A, CDKN2B, CDT1, CEACAM21, CEACAM8, CEBPB, CEBPE, CEP41, CEP85L, CERK, CERS4, CFAP20, CFAP298, CFAP45, CHD7, CHST13, CHST2, CIART, CIB1, CIITA, CKAP5, CLC, CLEC2D, CLEC4D, CLEC4E, CLEC4F, CLIC2, CLSTN3, CLU, CMSS1, CMTM5, CNR2, CNTNAP3B, COL4A2, COL7A1, COX10, COXFA4L3, CPD, CR1, CRISP3, CROCC2, CROT, CRTAM, CSF1, CST7, CTDSPL, CTRC, CTSF, CTSL, CTSW, CX3CR1, CXCL1, CXCL16, CXCL2, CXCL3, CXCL6, CXCL8, CXCR4, CYB561, CYB5R5, CYP19A1, CYP2U1, CYP4F3, CYRIB, CYSLTR2, CYSTM1, CYTIP, CZIB, DAAM2, DACH1, DCAKD, DDIT3, DDIT4, DDN, DDO, DDX10, DENND3, DENND5A, DGAT2, DHCR7, DHPS, DHRS3, DIMT1, DIPK1B, DIS3L, DIXDC1, DLG4, DNAH17, DNAJA2, DNAJB1, DNPH1, DOCK4, DRC1, DRC7, DSC2, DSE, DTHD1, DUSP6, DYRK1B, DYSF, ECE1, ECHDC3, EDN1, EDNRB, EEF1AKMT4, EEF2KMT, EFNA1, EGLN3, EHD1, EIF4A3, ELL, ELL2, ELP1, ENG, ENTPD2, EPB41L2, EPB41L3, EPHB3, EPPK1, ERI1, ETS2, ETV5, ETV6, EXO1, EXOSC4, EXOSC5, F12, F2RL1, FAAP100, FAM124B, FAM135A, FAM177A1, FAM209B, FAM20A, FAM3B, FAM3C, FAM89A, FANCE, FASTKD2, FCAR, FCER1A, FCRL6, FDXR, FGFBP2, FH, FHL3, FHOD1, FKBP5, FLNB, FLOT1, FLT1, FLVCR2, FMN1, FN3KRP, FNDC10, FNIP1, FOLR3, FOSL1, FOXO3, FOXRED2, FPR1, FPR2, FRMD3, FTCDNL1, FUOM, FURIN, FZD1, GABARAPL1, GABPB2, GABRE, GADD45A, GADD45B, GADD45G, GAPVD1, GAS6, GASK1B, GATD3, GCA, GCLM, GCNT2, GDF11, GGT5, GGTA1, GIMAP2, GJA1, GK, GK5, GLUL, GNA15, GNL3, GNLY, GP6, GP9, GPATCH4, GPR153, GPR160, GPR174, GPR4, GPR65, GPR84, GPRASP1, GPRC5B, GPX3, GPX7, GRB10, GRK5, GSTM1, GSTO2, GVQW3, GYG1, GYPB, GZMA, GZMH, GZMK, HAMP, HAS1, HAVCR2, HBA1, HBA2, HBB, HBD, HBEGF, HBG1, HBG2, HBM, HCAR2, HCAR3, HCFC1, HEMGN, HIF1A, HLA-B, HLA-DMA, HLA-DPA1, HLA-F, HMGB2, HOXA5, HP, HPCAL4, HPGD, HS3ST3B1, HSPA6, HTRA1, HTT, HYAL2, ICAM5, ICE2, ICMT, IFI27, IFNGR1, IFRD1, IFRD2, IGF2BP1, IGSF8, IL10, IL12A, IL17RC, IL18R1, IL1A, IL1R2, IL1RAP, IL2RB, IL2RG, INCA1, INSIG2, INSL3, IRAK2, IRAK3, IRF4, IRS2, ISYNA1, ITGA2B, ITGA5, ITGA9, ITGAV, IVNS1ABP, JADE1, JAG1, JAK3, JCHAIN, JMJD6, JUN, JUP, KAT2A, KBTBD8, KCNH4, KCNJ14, KCNK5, KCTD17, KCTD6, KDM3B, KDM6B, KDM8, KIF16B, KIF18A, KIF18B, KIF22, KIFC3, KLF12, KLF8, KLF9, KLHDC1, KLHL2, KLRB1, KLRD1, KLRG1, KMO, KREMEN1, KRT1, L1TD1, L3HYPDH, L3MBTL4, LACTB, LAIR1, LAMB2, LAPTM4B, LARS1, LCMT2, LCN2, LCP2, LDHD, LENG1, LGALS3BP, LGALSL, LGMN, LIF, LIG4, LIMK2, LIN28B, LIN7B, LIPN, LOC100996709, LONRF3, LOXL1, LRG1, LRRC36, LRRC70, LRRC75A, LRRN3, LTF, LTK, LYPD2, LYPD3, LYRM9, MACO1, MAFF, MAML2, MANEA, MAP1LC3B2, MAP1S, MAP2K1, MAP2K6, MAP3K10, MAP3K2, MAP3K7CL, MAP3K9, MAP4, MAP4K1, MAP7D2, MAP9, MAPK13, MAPK14, MAPK7, MAPKBP1, MARCHF3, MARVELD1, MAST3, MB21D2, MBOAT2, MCEMP1, MCTP2, MDFIC, MECR, MED16, MERTK, MFHAS1, MFSD2B, MGLL, MIPEP, MITF, MMP8, MMP9, MMRN1, MPHOSPH9, MRPL32, MRPS28, MRTFB, MRTO4, MS4A3, MS4A4A, MSTO1, MT1E, MT1F, MTHFD1, MTHFD1L, MTHFS, MTMR4, MTMR8, MUTYH, MXD1, MXD4, MYBL1, MYBL2, MYCL, MYL4, MYL9, MYLIP, MYO10, MYO1D, MYO1E, MYO7B, N4BP3, NAMPT, NARF, NBDY, NBN, NCAM1, NCF1, NCF4, NCKAP5L, NDUFAF4, NFIA, NHLH1, NHS, NIPAL4, NKD1, NLN, NOP58, NOTCH1, NPIPB13, NR1H3, NR3C2, NRBF2, NRIP3, NRP1, NRROS, NSUN7, NT5DC1, NUP37, OGG1, OLAH, OLFM4, OLR1, OPLAH, ORC1, ORM1, OSBP2, OSBPL1A, OSM, OXER1, P2RY1, P2RY10, P2RY11, P2RY2, P2RY6, P4HA2, P4HTM, PAAF1, PADI2, PADI4, PAFAH1B1, PANX2, PATL1, PCID2, PCNX1, PCYOX1L, PDE2A, PDE4A, PDE4B, PDE4D, PDE4DIP, PDGFA, PDK4, PDLIM1, PDLIM4, PDLIM7, PDSS1, PEAR1, PEBP1, PER1, PER3, PF4, PF4V1, PFKFB2, PFKFB3, PFKFB4, PGA5, PGLYRP1, PGLYRP2, PGM2L1, PGS1, PHACTR1, PHC2, PHLDA1, PHLPP2, PHTF1, PIBF1, PIGN, PIK3R5, PIM1, PIPOX, PITPNA, PLA2G7, PLAGL2, PLAU, PLAUR, PLCB1, PLEC, PLEKHA1, PLEKHA5, PLEKHF1, PLIN4, PLIN5, PLP2, PLPP3, PMEPA1, PMP22, PNPLA1, PNPLA7, POLA2, POLR1F, POLR3E, POMGNT2, PON2, POR, POU2AF1, PPARD, PPARG, PPBP, PPEF2, PPM1N, PPOX, PPP1R26, PPP1R27, PPP1R3B, PPP1R3D, PPP4R2, PPP5C, PRDM10, PRDX4, PRF1, PRKX, PROC, PROCR, PRR11, PRSS23, PRTN3, PRXL2A, PTCD2, PTH2R, PTK2B, PTPN12, PTPN7, PURA, PUS7, PXK, PYGL, PYHIN1, QSOX1, R3HDM4, RAB20, RAB33A, RAB5A, RADX, RAI14, RAPGEF1, RARA, RASAL3, RASD1, RASGRP3, RB1CC1, RCL1, REC8, REM2, RFX2, RGL4, RGS1, RHAG, RHBDD2, RHOBTB3, RIC3, RILPL1, RILPL2, RIOX2, RIT1, RNF149, RNF175, RNF19B, ROBO3, ROPN1L, RORA, RPP25, RSAD1, RTN1, RTN4IP1, RUNX1, S100A12, S100A8, S1PR3, S1PR5, SAMD1, SAMD3, SAMD4A, SAMSN1, SAP30, SCART1, SCD, SCFD2, SCNN1A, SDC2, SDSL, SEC16A, SEC62, SELENBP1, SELENOM, SELENOO, SELP, SEMA4B, SEMA4C, SEMA4D, SEMA6B, SEMA7A, SERPINB1, SERPINB10, SERPINB2, SERPINB9, SERPIND1, SESN2, SETD7, SEZ6, SF3A3, SFT2D1, SGCB, SH2D1B, SH2D2A, SH2D3A, SH3BP1, SH3BP5, SH3PXD2A, SH3RF3, SHKBP1, SHPK, SIGLEC16, SIPA1L1, SKI, SKIL, SLA, SLC11A1, SLC15A4, SLC16A6, SLC18B1, SLC22A15, SLC22A31, SLC22A4, SLC24A1, SLC25A19, SLC25A34, SLC25A37, SLC25A43, SLC28A3, SLC2A3, SLC2A8, SLC2A9, SLC30A1, SLC35E4, SLC38A7, SLC43A2, SLC45A4, SLC46A2, SLC4A1, SLC4A4, SLC4A8, SLC68A1, SLC7A11, SLC7A5, SLC9A8, SLCO4A1, SLFN5, SMCHD1, SMOX, SNAI1, SNED1, SNX18, SOD1, SORBS3, SORL1, SOX13, SPATA7, SPECC1, SPIN2B, SPIN4, SPOCK2, SPOCK3, SPRY1, SQOR, SRGAP1, SRPK1, SRRM5, SSH1, ST6GAL1, STAC, STAT3, STAT4, STK17A, STK24, STRADB, STX1A, STX4, STX6, SUSD3, SWT1, SYAP1, SYCP2L, SYN1, SYNJ2, TARS3, TATDN2, TBC1D24, TBX21, TCEAL1, TCN1, TCTN1, TCTN3, TDP2, TDRD6, TES, TFCP2, TG, TGFA, TGFBR3, THBD, THBS1, THG1L, TIAM1, TIGIT, TIMP1, TINAGL1, TIPE1, TLE1, TMC4, TMCC3, TMEM116, TMEM120B, TMEM14C, TMEM18, TMEM184B, TMEM187, TMEM254, TMEM255B, TMEM40, TMEM45A, TMEM45B, TMEM50B, TMEM51, TMEM52B, TMEM86A, TMEM88, TMEM97, TMIGD3, TNFAIP3, TNFAIP6, TNFRSF10D, TNFRSF12A, TNFRSF21, TNFSF12, TNFSF14, TNIP1, TNNT1, TNS1, TOMM40L, TOP1, TP53I11, TPST1, TRH, TRIB1, TRIM52, TRIM7, TRIP10, TRMT10A, TRMT2A, TRMT6, TSEN2, TSPAN2, TSPAN4, TTBK2, TTC27, TTI1, TTL, TUBA4A, TULP2, TUT4, TXNRD1, UACA, UBA6, UBALD2, UBXN2B, UGGT2, ULK1, UPP1, USP13, USPL1, UTF1, VASN, VASP, VAT1, VDR, VEGFA, VEGFB, VPS35L, VPS9D1, WDR27, WDR7, WDR90, WIPI1, WNT5A, WWP1, YIPF5, YWHAH, ZC2HC1A, ZCCHC14, ZDHHC1, ZDHHC14, ZDHHC18, ZDHHC19, ZDHHC8, ZFYVE26, ZFYVE28, ZFYVE9, ZMAT5, ZNF107, ZNF154, ZNF185, ZNF232, ZNF250, ZNF251, ZNF287, ZNF33B, ZNF343, ZNF416, ZNF436, ZNF510, ZNF532, ZNF584, ZNF589, ZNF618, ZNF621, ZNF664, ZNF791, ZNF804A, ZNF821, ZNF841, ZNF845, ZWILCH, ZXDA

Column: 3009253.f5.xlsx-diff_peaks_select-Unnamed_11
Genes (269): A2M, ABCC3, ABCE1, ABHD14B, ACSF2, ACSL4, ADA2, ADCK1, ADCY9, ADD2, ADGRD1, AFF3, AKTIP, ALAS2, ALDH3A2, ANO5, APMAP, ARG1, ARHGAP18, ARHGEF10L, ASTE1, ATF7IP, ATP11B, ATXN7L1, B3GAT1, BCL11A, BCL2A1, BCL7A, BEND7, BMP2, BTG1, BZW2, C12orf75, C1QA, C1orf21, C3AR1, CA1, CAMK2D, CARD11, CCDC149, CCDC154, CCDC30, CD109, CD209, CD244, CD247, CD28, CD3E, CD55, CDC42BPB, CDC42EP1, CDCA4, CEP85L, CFAP20, CHST2, CIITA, CLEC4E, COX10, CRTAM, CTSF, CXCL6, CXCL8, CXCR4, CYB561, CYP19A1, CYTIP, DACH1, DCAKD, DDO, DENND3, DHPS, DIS3L, DLG4, DNPH1, DOCK4, EDNRB, EEF2KMT, EGLN3, ELL2, ELP1, EPHB3, ETS2, ETV6, FAAP100, FAM3B, FCAR, FMN1, FN3KRP, FNDC10, FOSL1, FPR2, FRMD3, GABRE, GCA, GCNT2, GGTA1, GJA1, GK, GPR153, GPR160, GPR65, GPRC5B, GRB10, GRK5, GSTM1, GZMH, HAVCR2, HBG2, HIF1A, HPCAL4, HPGD, ICE2, ICMT, IFRD2, IL10, IL12A, IL17RC, IL1RAP, IL2RB, INSIG2, IRAK3, IRF4, IRS2, ITGAV, JUP, KBTBD8, KCNJ14, KCTD17, KDM8, KIF16B, L3MBTL4, LAIR1, LAMB2, LDHD, LGALS3BP, LIF, LIN28B, LRRN3, LYPD2, LYRM9, MAP2K6, MAP3K10, MAP3K2, MAP3K9, MAP4, MAPKBP1, MB21D2, MCTP2, MECR, MFHAS1, MGLL, MMP9, MRPS28, MRTFB, MRTO4, MTHFD1, MTHFS, MXD1, MYO1D, MYO1E, NCKAP5L, NFIA, NLN, NR1H3, OLFM4, OSBPL1A, P2RY2, P4HTM, PAAF1, PCNX1, PDE4B, PDE4D, PDE4DIP, PEBP1, PFKFB2, PHACTR1, PHLPP2, PLAUR, PLCB1, PLEKHA5, PLEKHF1, PLPP3, PNPLA7, POLR3E, PPARG, PPEF2, PPP1R26, PPP5C, PRF1, PRKX, PROCR, PRXL2A, PTK2B, PTPN12, PURA, PYGL, RAB33A, RAPGEF1, RGS1, RHAG, ROBO3, RORA, RSAD1, RUNX1, SAMD1, SAMD4A, SAMSN1, SCART1, SERPINB2, SETD7, SH2D1B, SH3PXD2A, SLA, SLC22A31, SLC24A1, SLC28A3, SLC2A8, SLC43A2, SLC46A2, SLC4A4, SLC7A11, SLFN5, SNED1, SORBS3, SORL1, SOX13, SPECC1, SPOCK2, SPRY1, SQOR, ST6GAL1, STAC, STX1A, STX6, SYAP1, TBX21, THBS1, TIAM1, TLE1, TMEM18, TMEM187, TMEM254, TMEM45B, TMEM86A, TNFAIP3, TNFRSF10D, TPST1, TRIB1, TSEN2, TSPAN2, TSPAN4, TTBK2, TTI1, TUT4, UACA, UPP1, VPS35L, WNT5A, ZDHHC1, ZDHHC14, ZFYVE26, ZFYVE28, ZNF232, ZNF251, ZNF287, ZNF343, ZNF532, ZNF589, ZNF664
